Paper: PMC7106095
Source: Rummagene, which extracts columns of genes from supplementary tables. Genes are given as human symbols even where the study used another organism, and not in the table's order.

Column: mmc1.docx-0-Nomenclature_used_in_Lacroix_et_al_2017a
Caption: 2010 and 2013 as previously described (Lacroix et al., 2017a, Lacroix et al., 2017b) (**Supplementary Table 1**)  Supplementary Table 1Correspondence between names of the areas of interest (AOI), corresponding to the 43 collection sites described in the related articles (Lacroix et al., 2017a, Lacroix et al., 2017b)
Genes (22): BBS9, C12orf57, C2, C3, C4A, C5, C6, C7, C9, CD82, CDK5RAP1, CKLF, CNOT11, MIEN1, NUCLEOLIN, PLAC8, POLR3E, POLR3F, POLR3G, POLR3H, SUPT20H, TBL1XR1
